Paper: PMC6896781
Source: Rummagene, which extracts columns of genes from supplementary tables. Genes are given as human symbols even where the study used another organism, and not in the table's order.

Column: 13027_2019_262_MOESM5_ESM.xls-Лист1-Unnamed_10
Caption: liver, liver tumor and liver after tumor regression we manually selected a sample of 1**5**  Additional file 5. The List of manually curated sample of 1502 genes, not expressed in normal liver, expressed in tumors and in tumors after regression
Genes (1318): A2ML1 AADACL4 ABCA12 ABCA4 ABCC3 ABCC9 ABCG1 ABHD11 ABHD3 ABR ABTB1 ACAP2 ACHE ACLY ACOXL ACSS2 ACTL6B ACVR2A ACVR2B ADAM10 ADAM12 ADAM19 ADAM9 ADAMTS2 ADAMTS9 ADAMTSL3 ADCK5 ADCY8 ADGRL3 ADH5 ADM ADM2 ADRB2 AFAP1L2 AFF2 AFF3 AFG2A AGL AGO3 AGR3 AGTPBP1 AHNAK AHNAK2 AJM1 AK5 AK9 AKAP9 AKR1B10 AKT1 AKT3 ALCAM ALG6 ALMS1 ALOX5 AMACR AMPD3 ANG ANGPTL1 ANGPTL7 ANK1 ANKRD11 ANKRD50 ANKRD6 ANO5 ANO7 ANTXR2 AP1G1 APOF APP APPL1 ARAP1 ARAP2 ARHGAP15 ARHGAP22 ARHGAP23 ARHGAP24 ARHGAP42 ARHGAP44 ARHGAP45 ARHGEF17 ARHGEF25 ARHGEF3 ARHGEF38 ARHGEF6 ARHGEF7 ARHGEF9 ARID3A ARID3B ARID5A ARR3 ARRDC3 ARVCF ASAP2 ASCC3 ASIC4 ASMT ASTE1 ATF7 ATG2B ATG4C ATG9A ATP11B ATP13A3 ATP1A1 ATP1B2 ATP2B1 ATP2B2 ATP6V0A2 ATP6V1A ATP8B1 ATP8B2 ATXN1 ATXN1L AVPI1 AVPR2 AXDND1 B3GLCT B3GNT3 BAHCC1 BAX BAZ1A BCAM BCAR3 BCR BEGAIN BEND2 BEND5 BGN BHLHE41 BICC1 BICD2 BMP2 BNC2 BNIP3L BRPF3 BTK C11orf65 C15orf40 C16orf46 C1GALT1 C1QTNF6 C21orf91 C2orf76 C5orf24 CA10 CACNA1B CACNA1C CACNA1D CACNA1G CACNG1 CADM3 CALB1 CALCRL CALHM2 CAMK1 CAMK4 CAMSAP2 CAMSAP3 CAPN1 CAPN2 CARD9 CASKIN1 CASP10 CASP7 CASP8 CASR CAVIN4 CCAR2 CCDC106 CCDC127 CCDC178 CCDC18 CCDC40 CCDC50 CCDC51 CCDC63 CCDC66 CCL11 CCL14 CCND2 CCPG1 CCR1 CCR4 CCSER1 CD109 CD200 CD22 CD244 CD34 CD58 CD82 CD84 CD8A CD99L2 CDADC1 CDCP2 CDH1 CDH6 CDIP1 CDK17 CDK19 CDK2AP1 CDKL1 CEACAM1 CEACAM18 CEACAM20 CEP135 CERCAM CERS2 CFAP157 CFAP300 CFD CFP CGRRF1 CHAD CHMP5 CHRM2 CHRNA4 CHRNA7 CIART CIDEA CIPC CLDN23 CLDN8 CLEC4E CLIP1 CLN5 CLN8 CLRN1 CMIP CMKLR1 CMKLR2 CNBP CNGA1 CNGA2 CNKSR2 CNN1 CNNM3 CNNM4 CNTNAP2 CNTNAP5 COBLL1 COL18A1 COL1A2 COL24A1 COL27A1 COL4A6 COLEC12 CORO6 COX5B CPAMD8 CPEB3 CPLANE1 CPLX2 CRABP1 CRB1 CREB1 CREB5 CREBL2 CREBRF CRH CRTC2 CRYAB CRYBA1 CRYBA4 CRYBB1 CRYBB2 CRYGB CRYGS CSGALNACT2 CSMD1 CSNK1G1 CSTPP1 CTRC CTSG CTTNBP2 CX3CR1 CXCL11 CXCL2 CXCR3 CXCR4 CXXC5 CXorf38 CXorf58 CXorf65 CYFIP2 CYP2B6 CYP2C19 CYP2J2 CYP46A1 CYTH2 CYTL1 DAAM2 DAGLA DAGLB DAPK3 DAZAP1 DBN1 DCAF8 DCLK2 DDHD1 DEF6 DENND11 DENND1B DENND2B DENND6A DGKD DGKE DGKI DGKZ DHCR7 DHRS12 DHRSX DIAPH2 DIPK1A DIPK1C DISC1 DLEC1 DLEU7 DLGAP3 DLGAP4 DMBT1 DNAH6 DNAI1 DNAJC11 DNAJC16 DNAJC30 DNAJC5 DNASE1L3 DPT DPY19L3 DPYD DRC10 DRD5 DSE DTX4 DUSP10 DVL1 DVL3 DYM DYNC1I1 DYNC2LI1 DYNLRB2 DYNLT2 DYSF EBF1 EBF3 ECE2 ECM2 ECSCR EDIL3 EEIG2 EFNB3 EHBP1L1 EIF3E ELK1 ELOVL4 EMILIN1 EML3 EML4 EML5 ENC1 ENDOU ENO4 ENPP1 ENTPD2 ENTREP1 EPDR1 EPG5 EPGN EPHA2 EPHA4 EPHA7 EPHB3 EPN2 EPS15L1 ERC1 ERN1 ESYT1 ETNK1 EVA1B EVA1C EVPL F2R FA2H FAHD1 FAM131A FAM13A FAM151B FAM168A FAM20C FAM78A FAT3 FBLN2 FBN2 FBP2 FBXL17 FBXL3 FBXO44 FBXW12 FCER1G FCF1 FCRL5 FCSK FERMT2 FERMT3 FEZ2 FEZF1 FFAR3 FGD3 FGD4 FGF19 FGFR3 FHIP1A FHIP2A FIG4 FLNC FLRT2 FLT1 FLT4 FMO4 FNBP1 FNDC3A FNDC3B FOCAD FOSB FOSL1 FOXJ3 FOXN3 FOXO1 FOXQ1 FOXRED2 FRMD4A FSD1 FTH1 FTSJ3 FUS FUT7 FYCO1 FZD3 GAB2 GAB3 GABBR2 GAD1 GAL3ST1 GAL3ST2 GALNT13 GALR2 GAS2L1 GAS7 GASK1B GATAD2B GBF1 GCGR GCH1 GCOM1 GFM2 GFOD1 GGT5 GHRH GHRHR GIMAP7 GIMAP8 GIN1 GIT1 GJA5 GLB1 GLCE GLDN GLRA2 GLS GLT8D2 GLYATL3 GMEB1 GMNC GNA12 GPA33 GPER1 GPR119 GPR137B GPR143 GPR183 GPR26 GPR4 GPR55 GPR75 GPR88 GPRC5C GPRIN2 GPSM1 GPT2 GRAMD1B GRB10 GRHL3 GRIK5 GRIN3A GRIP1 GRK5 GRK7 GSG1L GSTK1 GUCA1A GUCY1B1 GUCY2C GYG2 GYPC H1-5 H3C14 HAPLN2 HARBI1 HAS2 HCFC2 HECW2 HES5 HFM1 HGF HHEX HHIPL2 HID1 HIF1A HINT3 HMBOX1 HMGCL HOOK3 HRC HS3ST1 HS3ST3B1 HSF1 HSPB7 HSPH1 HTR1D HTRA2 HYAL2 ICA1 ID2 IDUA IFFO1 IFIT5 IFT122 IGDCC4 IGK IGSF3 IGSF9 IL13RA2 IL1RAPL2 IL20RA IL6 INHBB INKA1 INPP4A INSM2 INTS11 IPMK IQCH IQCK IQSEC1 IRF3 IRGC IRS1 IRS2 IRX2 ISLR ITGA1 ITGA2 ITGA8 ITGB3 ITGB7 ITLN1 ITPKB ITPR1 JAKMIP3 JAM2 JAM3 JARID2 JAZF1 JMJD1C KAT2A KBTBD7 KCNA1 KCNA4 KCNH2 KCNJ3 KCNK6 KCNQ2 KCNV1 KCP KCTD2 KDF1 KIAA0319L KIF20B KIF21A KIF5A KIF7 KIFC3 KLC1 KLF10 KLF2 KLF5 KLF7 KLHDC2 KLHDC8A KLHL32 KLHL4 KLHL5 KREMEN1 KRT15 KRT19 LARGE1 LCA5 LCK LCOR LDLRAP1 LEFTY2 LEP LGALS3BP LGI2 LHX1 LIMA1 LIMS1 LINGO1 LMTK1 LMX1B LOXL2 LOXL4 LPAR1 LPXN LRCH1 LRGUK LRIG2 LRIT3 LRP6 LRRC4 LRRC45 LRRC58 LRRC71 LRRC8C LRRC8D LRRTM2 LRTM2 LTAP1 LTBP1 LTBR LURAP1 LYL1 LYZL1 LZTS2 MACF1 MAFA MAGI1 MAGI3 MAN1B1 MAN2A2 MAP1B MAP3K1 MAP3K10 MAP3K11 MAP3K15 MAP3K20 MAP3K8 MAPK6 MAPK8 MARCHF5 MARVELD1 MASP1 MATCAP2 MBNL2 MBOAT2 MBP MCF2 MCF2L MCHR2 MECP2 MED15 MEGF6 METRNL METTL26 METTL2A MEX3B MFHAS1 MFN1 MFSD11 MGAT3 MGAT4A MIA2 MIB1 MIGA2 MINDY2 MITD1 MITF MLLT1 MLLT10 MLLT11 MMD2 MMP16 MMRN2 MOB2 MOCS1 MPZ MPZL1 MR1 MRAS MRPL14 MRPL58 MS4A4A MSX2 MTCL2 MTHFD1L MTM1 MTMR3 MTNR1A MUSK MVB12B MX1 MYCN MYH4 MYL4 MYLIP MYLK3 MYO10 MYO19 MYO1H MYO3B MYOC MYOM2 MYRIP NAB1 NACC1 NALCN NAPA NAT1 NAV2 NCEH1 NCK1 NCLN NDUFS8 NECAB2 NEFL NEK6 NFASC NHLRC2 NID2 NKPD1 NKX2-2 NLK NLRC3 NLRP12 NMUR1 NOL3 NOS2 NOTCH1 NOTUM NOVA1 NPDC1 NPFFR2 NPR1 NPR2 NR1I2 NR2E1 NR6A1 NRBP2 NRCAM NRG2 NSUN6 NT5C1B NT5DC1 NTNG1 NUAK1 NUMB NUP98 NWD2 NYNRIN OAF OBSCN OC90 OCSTAMP OIT3 OLIG3 ONECUT2 OPN1LW OPN4 OPRM1 OR11A1 OR1M1 OR2AT4 OR51I1 OR52D1 OR52E4 OSBPL3 OTOG OXLD1 P2RY1 P2RY12 P2RY4 P4HA1 PABPC3 PACS2 PACSIN3 PALB2 PALM2AKAP2 PALS1 PAPPA2 PAQR5 PAQR7 PARD3B PARP6 PARVB PATE1 PAX6 PAX7 PBX3 PCDH17 PCDHGA11 PCDHGA12 PCDHGA3 PCOLCE2 PCSK6 PCYOX1 PDE10A PDE5A PDE6C PDP1 PEDS1 PEX14 PGAP1 PGAP6 PGBD4 PGBD5 PHACTR4 PHAF1 PHLDA3 PHLDB1 PHLPP1 PHRF1 PHYHIPL PI15 PI4KA PIAS1 PICALM PICK1 PIEZO2 PIGG PIGR PIM1 PIM2 PIM3 PKD1 PKN1 PKNOX1 PKP3 PLA2G4A PLA2G4C PLA2G4E PLA2R1 PLCB4 PLCE1 PLCG2 PLCL2 PLD5 PLEKHG5 PLEKHH1 PLEKHH3 PLEKHO1 PLP2 PLXNB1 PLXNB2 PLXNC1 PNMA2 POFUT2 POLR2M POLR3G POPDC3 PPARA PPARG PPARGC1A PPFIA2 PPFIBP2 PPM1A PPM1H PPP1R11 PPP1R14B PPP2R2B PPP2R5C PPP3CC PPTC7 PRCC PRDM8 PREP PRF1 PRKAA1 PRKAA2 PRKAG2 PRKCA PRKCZ PRR5 PRRG1 PRSS12 PRSS8 PRUNE1 PSAP PSD PSME4 PTBP3 PTGER3 PTMA PTPN21 PTPN23 PTPRE PTPRN PTPRQ PTPRS PVR QKI QPCT QSER1 RAB11FIP4 RAB32 RAB34 RAB36 RADX RALGPS2 RANBP2 RAPGEF1 RAPGEF5 RAPGEF6 RAPGEFL1 RASGRP2 RASIP1 RASL12 RASSF10 RASSF5 RASSF9 RAVER2 RBM20 RBM25 RBMS2 RBMX2 RCAN1 RCSD1 RD3 RECK REG1A REG1B RELN RELT RERGL RETREG1 RFLNA RFXANK RGS3 RGS9BP RHBDF1 RHO RHOF RHOJ RICTOR RILPL1 RIN2 RIPOR2 RIPPLY2 RMI1 RNASEH2C RND3 RNF122 RNF19B RNF217 RNF220 ROPN1L RPGRIP1L RPP30 RPS6KB1 RREB1 RRH RSPH4A RTL1 RTN4R RUNX2 RYR2 RYR3 S100A11 SACK1H SAMTOR SARAF SAT1 SAXO6 SBK1 SBNO2 SCN4A SCN4B SCX SEMA3D SEMA3G SEMA4C SEMA4G SEMA5B SEMA7A SEPTIN3 SEPTIN4 SERPINB2 SERTAD4 SETBP1 SETD1B SGCD SGPP1 SH2D1B SH3BP5 SHANK3 SHC1 SHPRH SIGLEC1 SIK2 SIRPB1 SIX2 SKIC2 SKIL SLAMF9 SLC12A3 SLC16A12 SLC16A2 SLC16A3 SLC1A4 SLC22A13 SLC22A17 SLC25A17 SLC25A29 SLC25A3 SLC25A47 SLC25A5 SLC26A4 SLC2A10 SLC2A11 SLC35A2 SLC35D1 SLC35G2 SLC39A9 SLC3A1 SLC45A2 SLC45A3 SLC45A4 SLC46A2 SLC4A2 SLC5A2 SLC67A2 SLC6A1 SLC6A4 SLC6A8 SLC6A9 SLC71A1 SLC7A1 SLC7A11 SLC7A6 SLC9A2 SLC9B2 SLCO3A1 SLCO5A1 SLITRK2 SMAD4 SMOC1 SMPD2 SMTNL2 SNCA SNCG SNED1 SNTA1 SNX33 SOBP SORCS3 SOX1 SOX17 SOX5 SOX9 SP100 SPACA5 SPARC SPDEF SPECC1L SPIDR SPIN1 SPINK4 SPOCK1 SPP1 SPRED2 SPRY1 SRD5A1 SRGAP1 SRGAP3 SSBP3 SST ST14 ST6GALNAC1 ST6GALNAC3 STARD10 STARD13 STAT5B STIM1 STIM2 STK35 STK39 STMN4 STPG1 STRC STX19 STX6 STX7 SULT1A1 SUOX SUPT7L SVEP1 SYCP3 SYN1 SYNM SYNPO2L SYT1 SYT7 TAAR1 TAF5L TAGLN3 TAOK1 TAOK2 TAPT1 TAS1R3 TAS2R9 TASL TBC1D10A TBC1D12 TBC1D13 TBC1D22B TBC1D24 TBC1D8 TBCK TBR1 TBX6 TCF7L1 TEAD1 TECTA TEKT3 TENM1 TENM3 TENM4 TERB2 TESK2 TET3 TFE3 TFEC TGFB1 TGFBR1 TGFBR2 TGM1 TGM2 THBS1 THBS3 THSD4 TIE1 TINF2 TLCD1 TLCD5 TLE4 TLR1 TMC2 TMC7 TMEM100 TMEM121 TMEM150A TMEM150C TMEM178A TMEM229B TMEM248 TMEM26 TMEM268 TMEM35A TMEM63B TMEM71 TMOD4 TMPRSS13 TMUB2 TMX4 TNFAIP3 TNFRSF10A TNFRSF11A TNFSF14 TNNI2 TNNI3K TNNT1 TNPO1 TNS2 TOX3 TPBG TRABD2B TRAK2 TRAM1 TRHR TRIM16 TRIM2 TRIM25 TRIM27 TRIM35 TRIM39 TRIM47 TRIM62 TRMO TRPA1 TRPC7 TRPM4 TRPV4 TSPAN17 TSPAN4 TTC13 TTC28 TTI2 TTLL2 TTYH3 TUB TXNDC11 UBAC1 UBE2G2 UBE3A UBE3B UGT1A5 UGT1A6 UGT2A1 URGCP USP24 USP31 USP43 USP47 USP49 USP54 USP6NL VCAN VDR VEGFA VEZF1 VGLL4 VIPR2 VPREB1 VPS35 VSTM5 VWDE WAC WAPL WARS2 WDPCP WDR7 WDR82 WDTC1 WFDC1 WIPF3 WNT10A WNT11 WNT6 WNT7B WSCD1 WT1 WTIP WWTR1 XCR1 XYLT2 YOD1 YWHAG ZBED4 ZBTB21 ZBTB24 ZBTB26 ZBTB44 ZC3H12A ZDHHC2 ZFHX3 ZFP1 ZFP2 ZFP62 ZHX2 ZIC2 ZMAT4 ZMIZ1 ZMYM1 ZNF106 ZNF135 ZNF148 ZNF154 ZNF180 ZNF184 ZNF208 ZNF226 ZNF281 ZNF300 ZNF335 ZNF345 ZNF384 ZNF41 ZNF461 ZNF479 ZNF502 ZNF510 ZNF521 ZNF567 ZNF568 ZNF569 ZNF585A ZNF585B ZNF595 ZNF609 ZNF644 ZNF658 ZNF665 ZNF680 ZNF683 ZNF687 ZNF721 ZNF782 ZNF79 ZNF81 ZNF84 ZNF846 ZNF85 ZNF850 ZNF879 ZNF91 ZPLD1 ZSCAN2

Column: 13027_2019_262_MOESM11_ESM.xls-Лист1-GO_annotation_with_all_evidence_codes_for_343_human_orthologs_of_296_fish_TTregEEN_genes
Caption: depending on evolutionary novelty of genes and GO evidence codes (Additional files 9, 10, **11**)  Additional file 11. GO annotation with all evidence codes for 343 human orthologs of 296 fish evolutionary novel genes
Genes (340): ABCA4 ACHE ACOXL ADAM33 ADCK5 ADGRL3 ADH1A ADH1B ADH1C ADH4 ADH5 ADH6 ADH7 ADM2 AMPD3 ANGPTL7 ANKRD50 ARHGAP22 ARHGAP44 ARHGAP45 ARHGEF3 ARHGEF9 ARR3 ARVCF ASAP2 ASTE1 ATP6V0A2 ATP6V1A ATXN1 AZGP1 BCAR3 BEGAIN BEND5 BNIP3L BRD1 C1QTNF6 C21orf91 C2orf76 C5orf24 CA10 CACNA1D CADM3 CAMK4 CAMSAP2 CAMSAP3 CCAR2 CCDC51 CCND2 CCSER1 CD200 CD37 CD99L2 CDC42EP1 CDK19 CEP135 CERS2 CFP CHRM2 CHRNA4 CIDEA CLDN11 CLDN23 CMIP CMKLR1 CNGA1 CNTNAP5 COX5B CPE CREB5 CREBRF CRYBA4 CRYBB1 CRYBB2 CRYGS CSGALNACT2 CSTPP1 CYP2J2 CYP46A1 CYTL1 DAGLA DAZAP1 DENND6A DGKE DHCR7 DIPK1C DLEC1 DLEU7 DNAJC30 DPT DRC10 DVL1 DYNLRB2 EBF1 EHBP1L1 ELK1 EPHB3 ERN2 ETNK2 FAM167B FAM20C FCGRT FEZF1 FHIP1A FLNC FNDC3B FOSL1 FOXO1 FPGT-TNNI3K FSD1 FSD1L FUS FZD3 GHRHR GJA5 GLDN GPR183 GPR35 GPRC5C GRIK5 GSG1L HAS2 HECTD2 HFE HINT3 HRC ID2 IFIT1 IFIT1B IFIT2 IFIT3 IFIT5 IGSF3 IGSF9 IL13RA1 IL13RA2 IL5RA INKA1 IRF3 IRGC JAM2 JAZF1 KBTBD6 KBTBD7 KCNK6 KCP KCTD2 KIAA1549 KIF7 KLC4 KLF1 KLHL32 KREMEN1 KRT10 KRT12 KRT13 KRT14 KRT15 KRT16 KRT17 KRT19 KRT24 KRT25 KRT26 KRT27 KRT28 LEP LGALS3BP LGI2 LHX1 LMTK1 LMX1B LRIT3 LRRC58 LRRC8C LRRTM2 LURAP1 LURAP1L LYZL4 MAK16 MAP3K15 MAP3K8 MAPK6 MAPK8 MASP1 MBP MCF2 MEGF6 MGAT3 MICA MICB MIGA2 MLLT11 MMD2 MMRN1 MMRN2 MPP1 MPZ MYO3B NALCN NCEH1 NEK6 NOS2 NR1I2 NR2E1 NRBP2 NRXN1 NT5DC1 NTNG1 NUTF2 OTOG OXLD1 P2RY1 PAQR5 PAX6 PAX7 PCOLCE PDE6C PEDS1 PEDS1-UBE2V1 PKN1 PLEKHO1 PPFIA2 PPFIBP2 PPP1R11 PPP3CC PRCC PRF1 PRKAA1 PRKCA PRODH2 PRRG1 PSD PTPRE PTPRN PTPRQ RAB25 RAB6A RAB6C RAB6D RAPGEF1 RAPGEF5 RASL12 RCAN1 RCAN2 RCSD1 RD3 RFPL1 RFPL2 RFPL3 RFPL4A RFPL4AL1 RFPL4B RHO RIPPLY1 RMI1 RNASEH2C RNF217 RPGRIP1 RPS6KB1 RTN4R SAXO6 SCN4B SEMA5B SEMA7A SEPTIN3 SH2D1B SIK2 SKIC2 SLC22A13 SLC22A14 SLC25A29 SLC25A3 SLC26A4 SLC35G3 SLC35G4 SLC35G5 SLC35G6 SLC4A2 SLC5A2 SLC6A9 SLC7A6 SLCO3A1 SLITRK2 SNX33 SOBP SOX9 SPARCL1 SPRY1 SRGAP1 SSBP3 ST6GALNAC1 STARD13 STX6 SYNM TAGLN3 TAS1R3 TBC1D22A TCIRG1 TEKT3 TENM4 TERB2 TGFBR2 TMEM125 TMEM178A TMEM71 TNFRSF10A TNFRSF10B TNFRSF10C TNFRSF10D TNFRSF1B TNNI3K TNPO1 TNS2 TRIM35 TRIM62 TRPC6 TRPM4 TRPV4 TTLL2 UBAC1 USP31 USP43 USP45 VIPR2 WARS2 WDTC1 WFDC1 WSCD1 ZBTB24 ZBTB26 ZBTB44 ZBTB6 ZC3H12A ZDHHC20 ZIC2 ZNF35 ZNF574 ZNF609 ZNF644 ZNF660

Column: 13027_2019_262_MOESM11_ESM.xls-Лист1-Unnamed_1
Genes (341): ABCA4 ACHE ACOXL ADAM33 ADCK5 ADGRL3 ADH1A ADH1B ADH1C ADH4 ADH5 ADH6 ADH7 ADM2 AMPD3 ANGPTL7 ANKRD50 ARHGAP22 ARHGAP44 ARHGAP45 ARHGEF3 ARHGEF9 ARR3 ARVCF ASAP2 ASTE1 ATP6V0A2 ATP6V1A ATXN1 AZGP1 BCAR3 BEGAIN BEND5 BNIP3L BRD1 C1QTNF6 C21orf91 C2orf76 C5orf24 CA10 CACNA1D CADM3 CAMK4 CAMSAP2 CAMSAP3 CCAR2 CCDC51 CCND2 CCSER1 CD200 CD37 CD99L2 CDC42EP1 CDK19 CEP135 CERS2 CFP CHRM2 CHRNA4 CIDEA CLDN11 CLDN23 CMIP CMKLR1 CNGA1 CNTNAP5 COX5B CPE CREB5 CREBRF CRYBA4 CRYBB1 CRYBB2 CRYGS CSGALNACT2 CSTPP1 CYP2J2 CYP46A1 CYTL1 DAGLA DAZAP1 DENND6A DGKE DHCR7 DIPK1C DLEC1 DLEU7 DNAJC30 DPT DRC10 DVL1 DYNLRB2 EBF1 EHBP1L1 ELK1 EPHB3 ERN2 ETNK2 FAM167B FAM20C FCGRT FEZF1 FHIP1A FLNC FNDC3B FOSL1 FOXO1 FPGT-TNNI3K FSD1 FSD1L FUS FZD3 GHRHR GJA5 GLDN GPR183 GPR35 GPRC5C GRIK5 GSG1L HAS2 HECTD2 HFE HINT3 HRC ID2 IFIT1 IFIT1B IFIT2 IFIT3 IFIT5 IGSF3 IGSF9 IL13RA1 IL13RA2 IL5RA INKA1 IRF3 IRGC JAM2 JAZF1 KBTBD6 KBTBD7 KCNK6 KCP KCTD2 KIAA1549 KIF7 KLC4 KLF1 KLHL32 KREMEN1 KRT10 KRT12 KRT13 KRT14 KRT15 KRT16 KRT17 KRT19 KRT24 KRT25 KRT26 KRT27 KRT28 LEP LGALS3BP LGI2 LHX1 LMTK1 LMX1B LRIT3 LRRC58 LRRC8C LRRTM2 LURAP1 LURAP1L LYZL4 MAK16 MAP3K15 MAP3K8 MAPK6 MAPK8 MASP1 MBP MCF2 MEGF6 MGAT3 MICA MICB MIGA2 MLLT11 MMD2 MMRN1 MMRN2 MPP1 MPZ MYO3B NALCN NCEH1 NEK6 NOS2 NR1I2 NR2E1 NRBP2 NRXN1 NT5DC1 NTNG1 NUTF2 OTOG OXLD1 P2RY1 PAQR5 PAX6 PAX7 PCOLCE PDE6C PEDS1 PEDS1-UBE2V1 PKN1 PLEKHO1 PPFIA2 PPFIBP2 PPP1R11 PPP3CC PRCC PRF1 PRKAA1 PRKCA PRODH2 PRRG1 PSD PTPRE PTPRN PTPRQ RAB25 RAB6A RAB6C RAB6D RAPGEF1 RAPGEF5 RASL12 RCAN1 RCAN2 RCSD1 RD3 RFLNA RFPL1 RFPL2 RFPL3 RFPL4A RFPL4AL1 RFPL4B RHO RIPPLY1 RMI1 RNASEH2C RNF217 RPGRIP1 RPS6KB1 RTN4R SAXO6 SCN4B SEMA5B SEMA7A SEPTIN3 SH2D1B SIK2 SKIC2 SLC22A13 SLC22A14 SLC25A29 SLC25A3 SLC26A4 SLC35G3 SLC35G4 SLC35G5 SLC35G6 SLC4A2 SLC5A2 SLC6A9 SLC7A6 SLCO3A1 SLITRK2 SNX33 SOBP SOX9 SPARCL1 SPRY1 SRGAP1 SSBP3 ST6GALNAC1 STARD13 STX6 SYNM TAGLN3 TAS1R3 TBC1D22A TCIRG1 TEKT3 TENM4 TERB2 TGFBR2 TMEM125 TMEM178A TMEM71 TNFRSF10A TNFRSF10B TNFRSF10C TNFRSF10D TNFRSF1B TNNI3K TNPO1 TNS2 TRIM35 TRIM62 TRPC6 TRPM4 TRPV4 TTLL2 UBAC1 USP31 USP43 USP45 VIPR2 WARS2 WDTC1 WFDC1 WSCD1 ZBTB24 ZBTB26 ZBTB44 ZBTB6 ZC3H12A ZDHHC20 ZIC2 ZNF35 ZNF574 ZNF609 ZNF644 ZNF660
